Paper: PMC7607837
Source: Rummagene, which extracts columns of genes from supplementary tables. Genes are given as human symbols even where the study used another organism, and not in the table's order.

Column: 12863_2020_Article_925.nxml--Gene
Genes (7): GAPDH, IL10, IL1A, IL1B, IL6, SOCS3, TNF
